Paper: PMC8766720
Gene lists read by software from the paper's tables and supplementary files (Rummagene). Names were converted to human gene symbols, whatever the organism studied; row order is not kept.

Column: fgene-12-783352.nxml--Genes; Table2.DOCX-0-Genes
Caption: were respectively internal references of miR-27a-3p and other genes. Primer sequences are shown in **Table 2**  qRT-PCR primersmiR-27a-3pU6Runx2ALPOCNBSPCol1α1GLP1Rβ-actinATG7ATG5LC3IL-1IL-6TNFα
Genes (8): ATG5, ATG7, BGLAP, GLP1R, IBSP, IL1B, IL6, MAP1LC3A
